Paper: PMC8394952
Gene lists read by software from the paper's tables and supplementary files (Rummagene). Names were converted to human gene symbols, whatever the organism studied; row order is not kept.

Column: biomedicines-09-01034.nxml--Genes
Caption: the differences were significant and informative enough to separate the two groups (Figure 3B). **Table 4**  Summary of the genes that demonstrated significant differences in DNA methylation between obese and non-obese subjects% of Methylated Fraction (Mean ± SE)ABCF1BCL6CCL25CSF1CXCL8CXCR2FOXP1GATA3HDAC5IGFBP3IL12RB2IL1R1IL4IL7LTBP1LTBRMYD88NFATC3NFκBPTGS1RELBS1PR2SMAD3TGFBR2TLR2TLR5TNFRSF8TRAF6
Genes (27): ABCF1, BCL6, CCL25, CSF1, CXCL8, CXCR2, FOXP1, GATA3, HDAC5, IGFBP3, IL12RB2, IL1R1, IL4, IL7, LTBP1, LTBR, MYD88, NFATC3, PTGS1, RELB, S1PR2, SMAD3, TGFBR2, TLR2, TLR5, TNFRSF8, TRAF6
